Gene lists read by software from the paper's tables and supplementary files (Rummagene). Names were converted to human gene symbols, whatever the organism studied; row order is not kept.

Genes (5): IL17D, IL17A, IL17F, IL17B, IL17C
Column: v1.xml-Table_1-Unnamed_0

Paper: PMC2821718
